Gene lists read by software from the paper's tables and supplementary files (Rummagene). Names were converted to human gene symbols, whatever the organism studied; row order is not kept.

Genes (168): LCAT LY6E GJA4 ST8SIA4 GLIS2 ENTPD1 RGS14 DMD THEMIS MAFB PTAFR SLAIN1 GPR176 RUBCN ITGB2 SH2D1A TBC1D1 GRB10 SGCE FGD3 ERO1B FAM124B THBD MSN MAP1B SLC26A11 CA5B WDR35 ABCC2 P3H3 IL18R1 ZNF469 FERMT2 ACSS3 FGR NAV1 PRAF2 LRCH2 EFEMP2 MAP7D1 MMP2 SMARCA1 GNA12 TSPAN5 PIK3CG OLFM2 CD80 CAPRIN2 LAMB1 CALHM2 LAMA4 NCS1 WWC3 TACC1 DENND3 EFS VCAN CCDC102B CD3G TMCC2 ANXA2R STAP1 IRAK3 MYH10 SEMA6B POU2F2 F2R PTGER3 TNFRSF10C JADE1 NALF1 RHOQ GLI2 CTSO LCP1 MMRN2 CTSH RASGRP3 PATL2 PDCD1LG2 ADAMTS6 TGFBR3 IKZF1 CXCL12 HSPA12A MAPK11 DOK6 PARP8 SHC4 SASH1 SLC16A4 NOD2 NID1 CNTLN KRABD3 ARAP3 TWSG1 PRICKLE2 ERG ULK2 OSBPL3 FLRT2 ST3GAL5 LOXHD1 TMEM170B JCAD ADPRH FIBIN HDAC9 LTBP3 TSPAN18 ALPL NPR1 ADAM19 S1PR3 KPNA5 DUSP14 ABCA6 MAP2 BCL6 ZBTB4 MMRN1 ADCY1 ISYNA1 MITF ADARB1 PTPN14 LZTS1 RINL FBXO27 LATS2 CLEC1A TCAF2 PCBP3 MYO5A STEAP4 SNX29 IGSF9B TTN RGL1 CPE FSTL3 ETV5 WAS EVC2 CYTH3 ARHGAP25 CFAP300 ARHGAP6 TNFSF13B GPRC5B LIMS1 ADORA2A RNF180 KCTD12 KATNAL1 PPM1K MAGEH1 SEMA7A NAT14 ATP8B2 GLT8D2 PCDHB12 SVEP1 FOXC1 EMCN GSAP ARHGDIB
Column: 41467_2021_24470_MOESM6_ESM.xlsx-C4-Unnamed_9
Caption: Data 3

Genes (13): CD72 SPCS3 GH1 FCRL2 CST7 TLR9 S100PBP CYRIB POU2AF1 MEF2B SLC1A4 ERMN UBE2J1
Column: 41467_2021_24470_MOESM6_ESM.xlsx-C5-List_of_genes_in_cluster_5
Caption: Data 3

Genes (12): AMPD3 NABP1 CBFA2T3 PHGDH CD180 GPR132 CD6 TSHR SYTL1 IDS CD52 SYNE3
Column: 41467_2021_24470_MOESM6_ESM.xlsx-C5-Unnamed_1
Caption: Data 3

Genes (13): IRAG2 KCNMB3 SLC2A6 PDE6B BACH2 EAF2 HLA-DOB RADX TP73 FBXW7 CD200R1 CYFIP2 MOB3A
Column: 41467_2021_24470_MOESM6_ESM.xlsx-C5-Unnamed_2
Caption: Data 3

Genes (12): FCRL5 CPNE5 ADGRG5 ESR2 IRF4 SEC61A2 FCHO1 IL24 PRDM15 AFF3 GNG7 IRF5
Column: 41467_2021_24470_MOESM6_ESM.xlsx-C5-Unnamed_3
Caption: Data 3

Genes (12): BMF ADAM8 TIFA SNX22 NUP210 BFSP2 WDR91 GPR18 LTA HSF5 OGT ANKLE1
Column: 41467_2021_24470_MOESM6_ESM.xlsx-C5-Unnamed_4
Caption: Data 3

Genes (10): GGA2 ZNF549 IGSF6 CD79B NCF4 KIF21B LY9 ERP27 ARID3A TTC9
Column: 41467_2021_24470_MOESM6_ESM.xlsx-C5-Unnamed_5
Caption: Data 3

Genes (11): P2RX5 CD19 KYAT1 NUGGC S100Z SIGLEC10 ZYG11A ALOX5AP RFX5 CCDC78 TIGIT
Column: 41467_2021_24470_MOESM6_ESM.xlsx-C5-Unnamed_6
Caption: Data 3

Genes (13): KCNQ5 SEMA4A PTPRCAP BEND4 HTRA4 AKNA CDK5R1 FNBP1 TPST2 HSH2D CD48 SHISAL2A PNOC
Column: 41467_2021_24470_MOESM6_ESM.xlsx-C5-Unnamed_7
Caption: Data 3

Genes (12): RNGTT LINGO3 ADGRE1 ZNF14 TREML2 STK17A AMN1 CD37 DEF6 ARRDC5 GFI1 TLE4
Column: 41467_2021_24470_MOESM6_ESM.xlsx-C5-Unnamed_8
Caption: Data 3

Genes (12): PDE7A BCL2L11 GLB1L3 WNT10B FCMR CLEC4A WDFY4 ICAM3 TSPAN32 SMAP2 CCR5 PLEKHA2
Column: 41467_2021_24470_MOESM6_ESM.xlsx-C5-Unnamed_9
Caption: Data 3

Genes (224): L2HGDH DCTN2 BSG TMEM254 LNX2 ENDOD1 TPRN RPL37A KIFC2 DPP3 GRAMD4 PLP2 IL17RC SHTN1 HADH RPL31 ESPN TMX2 FXYD3 CLIC5 PYY ROMO1 MRPS11 MMP15 NHLRC1 IDH3G SPAG1 TMEM205 PTDSS2 NFKBIL1 SLC25A26 MTFMT SELENOO SRA1 CHCHD5 ATP5MC3 SNRPA ZBTB42 RPS15 CPT1A GPR137 NADSYN1 GLRX5 TMEM42 SLC25A38 RPS6KA1 ERP29 TRADD ARFIP2 TRAPPC5 TIMM17B PSRC1 DPM3 RAVER2 PAFAH2 MTMR11 BRME1 GTF3C6 MTIF2 DDX28 COX6A1 GSKIP TMEM250 ENTPD6 KIF16B STK38 LEFTY1 B3GALT4 ZSWIM7 HOOK2 GARIN5A PLPBP PLCE1 RPS3A NDFIP2 DGCR6L COMMD9 OIP5 AHCY AIFM2 STYXL1 PRR13 KIF1C RPLP2 GMNN SLC16A5 CPTP MUC12 CCDC47 SDHB NDUFB8 NUDT1 ALDH6A1 TSLIG3C BIRC5 ADRM1 NTPCR COA4 FDX2 ACTL10 SGK2 ERBB2 RPSA KIF13B COQ4 DYRK4 PDHX SMS COPS9 ATP5MK BRI3 GGH AP2S1 PCCB CHCHD1 ACP6 PDCD2L HSD17B11 ATP6V0E1 RPL7 THAP7 EIF6 NDUFA1 BLVRB PAFAH1B3 CHAF1A SPAG16 TEX264 CHLSN PUSL1 SCO2 CEP170B TP53I11 BRCC3 RORC SEPHS2 MPC1 ECE2 PSMG3 STK16 FASTKD4 MRPS18A SHMT1 RNPEPL1 CRACR2B NTMT1 TSTD1 S100A16 MOSPD3 NAGLU FAM162A ZNF446 PFN1 MRPL53 DRC12 MRPS26 AURKA ATP7B CLTB LFNG DDAH1 CKS1B SLC25A4 PEBP1 GPR15LG GMPPA EIF4EBP1 PGLS THOP1 RMDN2 LDHD TSPO BTBD2 PTGDR ATP5MC1 TMEM219 SLC35A1 MRPS7 PYCR3 LPIN3 TCEA3 TOMM22 PAWR EFNA5 TMEM53 ZNF219 UQCRC2 DDX49 CD63 YBEY CHAD ZNF32 C1orf226 TACC2 ATP23 QTRT1 DNAL4 RNASEH2C PEX11G ABHD11 ANAPC11 RNASET2 HIBCH AKR1A1 GALM FUT4 FOXRED1 GPT2 NAT1 CCDC85C RPL12 UBL5 RPL35A NDUFA6 MRPL11 PGAP2 REX1BD KPTN COX10 REPS2 DTYMK ACVR1C SLC22A23 NANS
Column: 41467_2021_24470_MOESM6_ESM.xlsx-C6-List_of_genes_in_cluster_6
Caption: Data 3

Genes (219): NDUFC2 GPRC5C CDT1 CCNB2 GRTP1 C9orf40 GALNT3 TOMM40L INF2 LAMTOR1 MRPS12 IDH3B SARS2 TPRG1L ACSL5 DHRS3 DDR1 CA4 DBI PCBD2 CCDC12 NEO1 PCK2 ALKBH2 LPCAT3 BCL7C TMEM203 PIH1D1 POLRMT CRYL1 LARS2 NSMCE1 AFG3L2 NDUFA10 RPL37 TXNL4A GCAT ZNF587 TTLL6 DHRS4L2 PPFIA3 DNAJC4 NDOR1 SMIM14 NOXO1 ERGIC3 ZNF205 PIWIL4 NDUFA2 ANO10 SNF8 CLN3 TMEM120A SDCBP2 BTBD6 ARFIP1 FANK1 UQCRH GRAMD1C TUBA1C HAUS7 SLC39A2 TMEM87B COXFA4 NIT1 MRPL4 KLC4 GSTM4 ANKRD9 FGFR3 OCEL1 CIAO2B CEMP1 PIGT SURF2 SERF2 CBY1 ALKBH6 FLYWCH2 ZNF581 ACAA2 DCXR CPT2 PKIB ANKHD1-EIF4EBP3 ATG4D PGAP6 ADORA2B C21orf58 YIF1A NDUFS8 NDUFS6 FITM1 SGF29 DERA RPS10 MPND MUC20 NDUFB3 GDPD3 TMEM223 CCNJL ACO2 TMEM72 DHX32 IMMP1L RPL23A POMT1 SENP3 BCAP31 FAM86B1 MIIP TUBB4B RUVBL2 NPW MTLN CASP6 SAC3D1 IFRD2 INAFM1 PPP2R3A DTX4 SSH3 PTGR2 RPIA RNF26 POLR2G MECR SOCS6 ABCD3 SHARPIN ACSF2 PTGES2 CDC34 TOM1L1 CNPPD1 F12 SNRPD1 IMP3 CDCA3 MRPL55 OAZ1 NDUFB10 PHKG2 ITM2C DISP2 C14orf93 RILP XK MED9 ESRRA PLK1 GPD2 RIMKLA ZNF28 ALDH3A2 ZNF468 SIAE MICOS13 ZNF579 EBPL PSME1 THAP3 ATP1A1 PCSK4 INO80C RCCD1 NCLN MPST COQ5 PSMD8 LSM2 ATPAF2 ZNF629 MRPL13 PSKH1 CIPC CRLS1 GNB2 RABGGTA URM1 SNRPD3 MRPS25 FHDC1 RHBDD3 CCL28 BRMS1 ALDH3A1 AUNIP HOXB5 PHB1 TIGD5 HDAC1 TMEM144 MRPL33 CAPNS1 TRAPPC2L UXT BAK1 ANO9 MRPS24 PHETA1 DLD MMUT NRARP ELMO3 LGALS9C MMACHC HSPBP1 NIPAL1 GPI NARS2 RPLP0 NDUFAF2 NDUFA13 SNRNP25 TRIM36 REP15 SSU72
Column: 41467_2021_24470_MOESM6_ESM.xlsx-C6-Unnamed_1
Caption: Data 3

Genes (222): C1QTNF12 PCYT2 TMEM147 SLC9A2 LMAN2 UBOX5 MYL5 JMJD4 AP1G2 ZNF837 NDUFB7 EPHX2 BDH1 SYNE4 TMEM160 ZFAND2B LSR MRPL15 PPA2 LRIT2 NOX1 MGST2 DLG3 TONSL CYB561 NDUFV1 RDH13 DCTN3 DECR1 CD164 RASEF STPG1 CMC4 POP4 ARHGAP39 TPGS1 GRHPR CDKL1 DTWD2 GGACT APRT ARHGEF5 NUDT15 DTX2 TALDO1 RPS6 ABHD17C TRAIP SLC22A5 CDC20 PAK4 HOXB7 RPS3 AKR7A2 PEX39 ENOSF1 DNPH1 MRPL20 LETM1 ITPKA TSPAN17 RPA3 DRAP1 TSFM THEM6 B4GALNT3 SIGIRR HRCT1 RPP14 ADAP1 ZNF593 SCRIB TLCD1 LRRC19 VDR RPP25 HOXA2 TMEM179B ZBTB7C FHIP1A PDXDC1 ETFA NDUFS1 NPM3 ZFTRAF1 NOP10 CTNND1 AK2 CMBL PIP5K1B FAM174C SEMA4G HOOK1 PSMB6 ZDHHC13 TMEM63B APOBR HDGFL2 DARS2 FMO5 HINT2 NOSIP SLC26A6 FRYL SLX9 MRPL47 SLC35B3 MBOAT1 CAST S100A10 STK11 SCP2 UGP2 VPS25 SLC27A4 RPL27A MIGA2 HMGA2 TUBGCP2 MRPL46 ZSCAN16 PPP1R37 CHCHD6 PRADC1 GDPGP1 B3GNT8 SNRPC SELENOW FKBPL LIN37 TOR4A EZH2 GALNT12 CASK MLST8 GCHFR OGFOD2 NR2C2AP MRPL54 MTM1 ATP5F1A NUDT2 AKR7L GPD1L EIF3K POP5 RPS24 HSDL2 HRAS MAP2K2 RASAL1 PEX7 MND1 ADPRHL1 HPCA COQ9 DNM2 IMMT LANCL3 GRN IFT43 DPCD PAQR4 PGAP3 PYGB HYKK PNKD APEH RPL17 LYPLA2 MRPL21 IDH3A BKGD MED16 TTPA EXPH5 RPL11 ZC2HC1C NDUFA7 VSIG2 CAPG TTC38 SLC61A1 ASPSCR1 PXMP2 ETFB POC1A UBE2J2 RPL39 MIB2 NIBAN2 HMGCR ERLIN2 RPS13 TMEM37 TMEM11 TOMM7 KIF22 SLC25A23 CC2D1A SF3B5 WDR25 ITPK1 STOML2 RPL3 POLR2J MRPL2 PPDPF AKAP7 PGP POLD4 SDHD CYBA PTRH2 GINS1 PQBP1 DUS1L GYG2 STRADB MRPL48 BNIP1 ARPC4
Column: 41467_2021_24470_MOESM6_ESM.xlsx-C6-Unnamed_2
Caption: Data 3

Genes (227): FAAP20 DNAI4 POLR1H PRXL2B FH ERLN SUV39H1 PTPN3 PPP1R7 CUEDC2 DYNLT1 TACO1 MANSC1 UGT8 RPL23 CD24 HPDL EIF3F PPP2R1A RPS6KB2 ACOT2 USF2 SPRYD4 VRK3 MAOA STXBP2 ATP9A C5orf63 CHCHD3 RPS9 WDR13 PCBD1 TMEM9B PSENEN ASAP3 ACOX1 SKIC8 HOXB6 CAPN5 SDF2 DHRS11 C6orf136 SLC35F2 METTL2A TMEM208 PIN1 NUDT6 GPX1 HIGD2A CCDC51 CHMP1A DDT PRELID3B CLMN NDUFA3 LGALS9B EFNA4 CCDC124 CCDC159 NPFF ZNF775 ARHGAP27 SLC25A10 RPL10 RETSAT TLN2 POLR2I MMP28 TSPAN1 UBE2C SUMF1 ANTKMT ACY1 CEP70 PIK3R2 LMNB2 RAB3IP ELOVL1 EMC3 NEDD4L NDUFA11 GATD3 CHTF18 CREB3L4 ALDH18A1 NAPRT PLA2G12A RNLS HR PAQR5 SIRAL1 JAGN1 EFNB1 COX17 CNFN UBAC1 CA1 SAMD13 UBL4A ECI1 ARRDC1 CAPN15 RPL26L1 CCDC107 SLC25A13 ZBTB7B PPARGC1B BCS1L GPX4 PARM1 H2AZ1 RFNG ARV1 LMNTD2 CFL1 CES3 POLR2L RPS18 TFPT LRR1 MRPS33 MRPL34 RPL32 DYNLRB1 VDAC2 TSSC4 NME2 MTIF3 ARHGAP32 RNF223 UQCC3 C19orf25 DLAT CHMP4A ECSIT PRKACB AXIN1 ERMP1 MANBAL MRPS34 ISCA2 CDC25A THYN1 SPSB2 METTL26 COQ8A USP30 GLOD4 SNRNP35 ERAL1 SELENBP1 ALG1 FBXO34 DUSP23 CIB1 PES1 GADD45GIP1 ARSD STAC3 OCRL RPS27A DAD1 GEMIN7 RPL27 ERI3 CRB2 JUP LYSET COASY SMIM20 SLC25A11 AGFG2 UBL7 AARSD1 MRPS17 SMUG1 NUBP2 PPP1R14C PDSS2 FAM117B ABHD12 ZGLP1 NAGPA MIPOL1 LPCAT4 TRIM11 VDAC3 STX4 TPMT GALNT7 GPT FBXL15 RABL6 UBE2T RIPK3 ALG14 FNBP1L RPL18 ENTPD5 ARHGEF10L MIS18A PPIP5K1 TFB1M MMAB DMRT2 SLC2A4RG EPS8L2 TMEM98 ABR PPP1R16A MRPS5 MAGIX ACSM3 CMC1 PET100 RPS27L COQ2 RPL41 C19orf53 PKMYT1 RPS26 SLC10A5 GOLPH3L TMEM52 FIS1 RTCB PAM16
Column: 41467_2021_24470_MOESM6_ESM.xlsx-C6-Unnamed_3
Caption: Data 3

Genes (224): TMC4 UBE2M TUFM LRRC75B ZNF784 TSPAN3 MVK CES2 GSTO1 CA7 SULT1A2 RMI2 LPAR5 NR5A2 NT5C TMEM168 PPP1R36 PLD1 RPL24 PEX13 MRPL27 IP6K2 TMEM101 UQCR10 HSD11B2 MMP24 SNX7 GFUS HINT1 CHKB NDUFS3 GLCE ENDOG MGST3 CISH LSM3 TMA7 LGALS3 SH2D3A TNK1 HCFC1R1 MED19 ARL6IP4 ATP13A4 KLK3 PLXNB1 CDKN2B BAX HARS2 ERI2 MRPS16 FRK SPRYD7 CDC42BPG CYB561D2 SPSB3 ATP5MC2 SIPA1L3 RFXANK NXPE4 PCCA TSPAN6 SVBP SLC25A15 ATIC SNRPF UQCR11 MYO1D UQCRQ CLDN8 SIRT6 AHCYL2 SAT2 EIF4E2 NEK3 NEURL1 BAG1 NUDT18 WASL JOSD2 ATPAF1 USE1 ZNF69 TXN2 ZMAT5 FMN1 AUP1 NELFE EEF1G WDR83 RNH1 DDRGK1 COX8A NDUFB11 ATP5F1C IVD GLI4 EXOSC7 GIPC1 DOLPP1 IHH UROD LAMTOR4 PANK1 MTX2 DMAP1 MAVS VPS28 ITPA EBNA1BP2 SGSM3 TRPM4 TLCD2 RPL36A PPARGC1A CCNQ HMGCL ACVR1B MRPL40 PPIA ILDR1 KCTD5 HTATIP2 C1QBP BEST2 ZNF787 SIRT7 ZNF552 PFKFB2 MZT2B RHOC PYM1 AP1S1 MED18 NTHL1 CLDND2 PDSS1 TOR1B RPL5 DECR2 MIEN1 RCC1L ZNF440 NDUFB1 NDUFAB1 ZNRD2 HK2 C1orf50 PTTG1 RPL7A HCCS MTARC1 SYNJ2BP E2F2 CHMP6 PARK7 ICA1 RP9 DCAF11 COA6 ZBTB3 CNKSR1 ANKEF1 GATB GSTK1 FANCI HOXA3 NET1 SF3B4 GIPC2 MACROD1 GUK1 PSMB7 VILL GHITM HSD17B10 CTU1 RRP9 HMOX2 FBXW9 FRMD1 GATA6 NOXA1 PAICS HMGN2 PREP P2RX4 DAB2IP STOML1 FBXW4 MRPL24 BLCAP NSUN5 MAP2K6 CARD19 MESP2 MPDU1 ANXA11 MCRIP2 LNX1 HECTD3 TIMCC UQCC4 TYSND1 PSMG4 SURF6 PRDX2 PEMT HMGA1 DMAC1 PIGN AUH ZNHIT1 SCIN RAB32 CNNM4 MSRA CCDC137 ZSWIM1 KLHDC3 MESP1 ENPP3 MAD2L1BP ECHDC2
Column: 41467_2021_24470_MOESM6_ESM.xlsx-C6-Unnamed_4
Caption: Data 3

Genes (217): NENF EBP BANF1 RHOV C19orf73 HMG20B AKAP1 SMDT1 DOP1B SEMA6A ZBTB7A IGF2BP2 RPL36AL CNPY2 TIMM23 TIMM8B CAT IFT27 DPM2 GSDMB SLC25A3 METTL17 PRELID1 TP53I13 RPS14 SH3BGRL3 NHSL3 BCAS1 NDUFAF3 FAM3A SERINC2 ZNHIT2 DHRSX ALPI PMM1 NR3C2 OXLD1 SH3RF1 ACOT13 OGFOD3 AMACR FCGRT SLC35C1 DOK4 RPL36 RAB40B PFDN5 RHBDL2 OPLAH F11R CD2AP SMIM15 ADCK2 LIN7B ATP5F1B MRPL37 MRM1 RBX1 MSRB2 ECHS1 NCKIPSD PIGU TXN CST3 PSMD4 PRKCZ NECAB3 SLC25A39 RDH5 MAPK13 ADCK5 TRAPPC14 MVB12A ATAD3A MRPS15 CFAP410 ARMC7 PECR NAA60 RPS6KA4 CAPS VSIG10 CLYBL GSTZ1 PMF1 SPAG7 POP7 MARCKSL1 SAMM50 PSMD9 IGSF9 CLIC1 SNX30 SLC35G1 MTX1 COMMD6 SLC37A4 GDE1 SLC25A5 MPI NUDT22 FAM120A TIMM50 MRPS2 RPS19BP1 SCAND1 SQOR C1orf53 ALDH5A1 DYNC2I2 CMC2 COX16 PSMD3 ATOX1 COA8 PAQR8 CENPW MEA1 MLX EIF5A PTER COX5B SIVA1 ARHGEF39 ASL PRR22 LRRC45 FCSK CKB ATP5PO ECI2 BRICD5 SCNN1B MYG1 IGSF8 TIMM13 NDUFB4 S100A6 MRPL57 BOLA3 AXIN2 PRDM7 RBM47 ATP5MG RPUSD3 TRAPPC6A ETFDH EIPR1 MAST2 PRRG4 CHCHD2 FAM3D MMAA NECTIN1 PDHA1 PLCD1 FABP1 OTOP2 TPI1 SHROOM1 SPC24 PGM1 PMM2 ZDHHC3 TMEM102 TMEM129 CDK10 COX4I1 PTPMT1 IL17RE ZNF575 NME1 SPR GOT1 JTB MACIR RPS8 ENTREP2 SLC29A2 SLC26A2 UQCC2 E4F1 MRPL16 ZNF774 DAGLA KRTCAP2 TDP2 SMPDL3B COQ3 TIMM8A RPS19 RABEP2 ZDHHC24 AVPI1 PNPLA4 BOLA1 PC NUPR1 HROB CCDC183 RAB1B CEBPG LAMTOR2 RPL19 FOXM1 CDC25C STARD10 PFKL FAM32A NARS1 SNRPD2 MTCH2 RNF208 PTK6 NPC2 CHMP2A LYPD6B
Column: 41467_2021_24470_MOESM6_ESM.xlsx-C6-Unnamed_5
Caption: Data 3

Genes (221): ZDHHC12 AAMDC METRN TTC39A MRPL51 DOHH TMEM82 PHPT1 MARVELD2 RPS25 QDPR ACAD10 FBXL8 RAPGEFL1 ATP5ME RECQL4 GBA2 CENPM DGAT1 PRKAB1 RRP1 PTGR3 ARF5 TST PHB2 MTG1 IL20RA RABAC1 RPH3AL SOD1 PCTP ECH1 RBIS RANBP1 RPS2 ADCY6 PARP4 SLC67A2 CENPB ADGB YIF1B ZNF524 SERGEF CS ZDHHC23 SLC39A11 SFXN4 CDK20 GINS2 SCO1 LHPP URGCP CALML4 GTPBP6 RPL38 MIX23 UQCRFS1 MRPL28 ATP5PD ZNF789 THOC6 MED11 POU2AF3 NAXE SLC25A20 VAV3 PIGQ TTLL12 SULT1A1 GSDMD SCRN2 MIEF2 NSDHL TPSG1 SSR2 MAN1B1 ALDH7A1 ZNF688 FN3K ZNF358 SMAGP WDR62 SLC68A1 UBXN6 YDJC BCKDHB C1orf122 CYCS LAGE3 SLC33A2 NELFB COX14 PPCS HDHD5 MKKS TMEM161A PRDX6 NOL12 TOMM6 ACSF3 ZNF428 TSR3 SDHC SLC39A7 SLC66A1 TLE5 MCCC1 SLIRP AIFM3 SH3BGRL2 DAPK2 EMC9 RAD23A NAA38 TSLIG1 LRFN4 COX7C FHIT C8orf76 TUSC2 GABARAP EEF1B2 PPP1R9A FA2H SDHAF2 ISOC2 RTKN CKS2 BLOC1S1 ZNF771 PBDC1 GPSM2 MRPL58 ELOB COQ7 ADGRA3 FHIP1B NMNAT1 RPL22 TXNRD2 MDH2 PIMREG PHF7 PLCB3 NDUFA9 MAP1LC3A MUC1 AAMP MRPS9 UGDH SLC35A3 PPARG ATP5IF1 DNTTIP1 PAPSS2 POLR2H HDDC3 RPS28 MRPL38 NDUFC1 RHBDL1 COMTD1 MAF1 EDF1 TMED1 VIPR1 FIBP TMEM177 PATJ SERPINA6 MCCC2 HSBP1L1 NDUFV3 SPA17 COX6B1 TNNC2 TMED3 PRRG2 CACNB3 COXFA4L3 ADCK1 EPN1 ATP5PF DGKQ ZNF57 TAF10 DBNDD2 MCRS1 ERG28 CDC37 MRPL41 MTRES1 SAPCD2 CCDC125 COX7A2 SMPD2 YIPF2 SHD BPHL ARL2 NUDT14 PIN4 CAAP1 SDSL FADD HMGCS2 TRIR C12orf57 GOLM1 ARL6IP1 MOB3B CLTA SELENOH CYC1 ZNF124 ASF1B TRUB2 COX6C TMEM44 PLGRKT NHSL1
Column: 41467_2021_24470_MOESM6_ESM.xlsx-C6-Unnamed_6
Caption: Data 3

Genes (218): MPG TESMIN NIPSNAP3A GFPT1 TMUB1 B4GALT7 PWWP2B TRABD2A HOXA5 MARK2 ZNF311 ACSS2 CARS2 PET117 MIPEP ARL16 MIA2 PYCARD ADGRV1 LIAT1 ACOT7 PADI1 ITGA3 LSM7 GK5 HACL2 GPAA1 MGAT4B CHMP4B MRPL43 FDXR PPIH RNF181 COX7B KLK15 LRBA RPL35 EHHADH AQP11 MGMT GON7 HES2 REPIN1 RPL34 IMPDH2 HADHB CAMK2D WDR18 RPUSD2 GLYCTK CMTM4 PUDP PCSK9 FOXH1 PROM2 ANKRD54 FAU AKT1S1 FBXL6 RBKS CISD1 FAM171A1 ZWINT NDUFAF8 HADHA SNRPE ALKBH4 UNC93B1 DNAJC11 RPL13A NHP2 NIPSNAP1 HCN3 CCDC24 RPL29 IDH1 IGFBP2 RFC4 ANAPC15 PDCD5 TMEM186 NXPE1 DHRS1 SPHK2 SIMC1 EXOSC5 CHCHD4 NEDD8 CAMK2N1 PIGZ C15orf61 PLCD3 CAPN1 RPS20 RPL10L VDAC1 FUOM WHR1 CD9 PIP4K2C CDC50B CDK5 UBA52 CEBPA INPP5J C8orf82 UBXN1 TADA3 EPB41L4B ZNF681 CLN6 FDFT1 ALPG BBLN ATP5F1E RPL6 CYSTM1 UQCRC1 HDAC11 ACADVL NECTIN3 CCDC112 AP5M1 ZNF823 PLA2G10 CTSD ALKBH7 GSR PUF60 MRPS18C COMMD4 ACADS TBCB OXSM HDDC2 NDUFS2 HDHD3 HEBP2 HAGH CHKA SCAP CSTB NOP16 MYBL2 LGALS9 STUB1 CCDC22 FKBP8 SLC25A6 JPT1 WDR83OS OST4 IQGAP3 ATP6V0D1 POLDIP2 SMPD3 NDUFB2 ABHD17A SWSAP1 FBL LRRC75A GLTP SLC35A4 SERPINB6 RPS6KA6 RPS11 PHYH TTC22 UQCC5 PEX16 SLPI MRPS18B PICK1 SIGMAR1 SRI AGPAT2 LAMTOR5 PMVK CDK5RAP3 NDUFS4 EPS8L1 LRPPRC HMGB3 B4GALT4 LDLRAP1 CCDC34 MRPL14 SLC44A1 RHOT2 TIMM10 SPECC1 CDCA8 FKBP2 IMPA2 MAZ SLC41A2 RPL30 DHDDS SLC2A8 CFDP1 PMPCA RPL26 MRPL23 SUCLG2 SLC16A9 PTPRF ATP5F1D C6orf132 FAM50A RPL10A NDUFA8 ASB13 THAP4 HEPH RUSC1 PGAM5 CISD3 RALGPS1
Column: 41467_2021_24470_MOESM6_ESM.xlsx-C6-Unnamed_7
Caption: Data 3

Genes (221): GOT2 HMBS BRPF3 OSBPL7 TRAF4 ANG COX6B2 PAK1 RPL13 PDE9A POLE2 RXFP4 NDC1 PTRHD1 DNAJC17 ZNF414 UFC1 OCIAD2 HSCB HNRNPAB FOXD2 PFDN6 CYP4F12 TEDC2 RPS16 MAGI3 PEX26 MINK1 MBNL3 ETHE1 TOMM40 ELOVL6 MOB2 COMMD1 HPS6 UNG LSM4 SLC35D1 NDUFS5 HSD17B8 ORMDL2 SSBP1 MVD FAM234A GAPDH AK4 BUD23 TGFA ATAT1 SRPK1 CTU2 AURKAIP1 DOC2A PDXP NDUFV2 B3GAT3 ALYREF PDK2 RPLP1 ACOT8 PPP4C PSMB10 ABHD3 CDK18 SMCO4 FAH ARHGDIA PITPNM3 NDUFS7 ZNF653 PPP1R35 DQX1 PDE6A PEX11A MCAT FZD5 LGR4 BAD SFT2D1 RPUSD1 LENG9 RAC3 APOO SDHAF1 GNA11 CZIB KIAA2013 GET4 PDIK1L SATB2 NUDT8 NME3 SPPL2B CHPT1 SMIM19 CINP ZNF695 AMT CMAS SPMIP4 PRXL2A RPS21 NMRAL1 ROGDI DNPEP MRPL22 IFI27L1 COA3 MICOS10 D2HGDH RAVER1 DCTPP1 FBXW5 TMEM9 CDK2AP2 PIDD1 MCM4 ACOT4 C1orf35 TECR RAB15 POLR2E RPS23 TNFRSF14 ATP5MF GFER RPL28 RANGRF NUDT16L1 BABAM1 CTDSPL CDPF1 TACC3 DOK1 ELOF1 ACADSB BCAT2 CA2 OSGIN1 DGCR2 ZDHHC7 GNE COMMD3 GALE TMEM63A PAXX MRPS21 ALKBH3 GATD1 GDPD2 C10orf95 SUOX SWI5 NABP2 STAP2 EML2 NDUFB6 SYNGR2 PYCR1 CERS6 RPL18A CDC42EP5 JMJD8 COG2 IL18 POLE4 RACK1 TMEM89 CORO2A LRRC61 IDH2 CLBA1 VPS4B NAPEPLD NUTF2 CWH43 ATP6V0B SSNA1 PRDX5 RPS5 MRPL17 PLEKHJ1 GGCT BORCS8 DNAJA3 DHRS7B CLPP TRIM2 TBC1D7 PRR5L MRPS28 NHEJ1 TFCP2L1 VAMP8 FAAH AACS MBLAC1 SLC6A7 ZBTB45 ZNF622 CIAO3 MEST MALSU1 SLC35D2 KAZALD1 NUDT12 CCDC61 TRAPPC1 MRPS35 PGPEP1 DPF3 TROAP MDH1 UQCC1 RIDA SCAND3 GAR1 CHCHD10 ARAF YJEFN3 CDC26
Column: 41467_2021_24470_MOESM6_ESM.xlsx-C6-Unnamed_8
Caption: Data 3

Genes (221): PPP1CA ABCC3 REEP4 ACAA1 PPARA COG7 MTFP1 FAHD1 MPC2 EPPK1 IARS2 SDF4 LIAS TMEM222 PSMB1 TRAP1 TARBP2 STEAP3 TM7SF2 XYLB TMEM141 TRMT61A PNPO BZW2 H1-0 FARP2 RSPH1 RPL9 SLC52A3 USP54 AK7 SARNP SLC4A4 DNAJC30 ATP5PB COPRS POLD2 RASSF7 NDUFAF4 CUTA TIMM44 RNPEP MRRF SDHA ATRAID CRYM B3GALT6 HIGD1A MRM3 SPINT1 SNRPB CD151 SUCLG1 ZP3 CCHCR1 POLR2F NOPCHAP1 E2F1 RBM42 LLGL2 TNFSF13 MRPS22 SUGCT NEU4 SOWAHC PCNA MVP NR2F6 COPE UQCRB MGST1 TXNDC17 PSMB3 SLC50A1 RNASEH2A PDRG1 C8G SIRT5 FRAT2 MYL6 DMTN CLCN2 AIMP2 RPS27 MRPL52 ALDOA TMEM54 RPS29 ZNF91 TOR2A ZMYND19 SLC25A1 TMEM258 CSTPP1 CASP7 TMEM256 MLYCD NOA1 EMC10 PODXL2 GP9 UCHL3 ZNF768 LCMT1 NIPSNAP2 R3HCC1 KLK1 SLC66A2 TMSB10 TK1 POLR3K C1orf159 RAB40C ABHD14B MRPL35 H2AJ ACBD4 RTN4IP1 ME2 FARSB APOH STK39 BEST4 CACFD1 EFNA3 LSM5 TMEM134 ACAT1 FAHD2A CORO1B AKAP5 RPS12 NDUFB9 SCAMP2 RPL8 MAPK3 PGAP4 MRPL1 FASTK GSTP1 OGDH RAD51 RPP25L G6PC3 TP53I3 CCS DGUOK PIF1 RCE1 ATP8B1 FAR2 SPIRE2 AIFM1 ADAT3 ZFPL1 MYORG ZSWIM5 FASTKD1 RCC1 CANT1 SH3GLB2 ARHGAP44 ERLIN1 PPP1R14B ZNF511 GSS PLPP6 C5orf52 TREX1 RBP4 P4HTM TMEM164 TLDC2 TMEM63C STYK1 COX5A SULT1B1 ALDH2 SERINC5 MCU GET3 EIF3G PLEKHG3 MLEC TLCD4 TMEM187 PADI2 SLC67A1 STX8 NAPA SEC61G RNF126 NAA10 SURF1 RALY PXMP4 BPNT1 TRPT1 MRPL12 RPS7 UNC13B MKRN1 PARS2 SH3BP1 GPS1 DHRS4 RPS15A SLC39A4 EXOSC4 ATP5MJ KGD4 PSMD13 SLC39A3 RPL14 NDUFA12 SYTL2 MYO5C MAMDC4 IGSF3 LGALS3BP SLC52A2
Column: 41467_2021_24470_MOESM6_ESM.xlsx-C6-Unnamed_9
Caption: Data 3

Genes (34): TMEM97 MYO7B CFTR TDRD5 IL17RB MOGAT3 CRB3 MS4A8 GPRIN2 RAP1GAP ANKRD18A TMEM92 OTULINL MAL2 C2orf15 STX19 NECTIN4 SYTL5 SLC27A2 USP43 RDM1 ANKRD40CL HNF4G SH2D4A ESRP2 FUT6 BTNL3 PPP1R14D CDX1 SYT13 LAMC2 NR1I2 CDHR2 FBP1
Column: 41467_2021_24470_MOESM6_ESM.xlsx-C7-List_of_genes_in_cluster_7
Caption: Data 3

Genes (34): HNF1A LCN12 SLC39A5 TMEM125 ELF3 TM4SF5 FGFBP1 CYP2C18 ARSL MARVELD3 ATP10B SORD CDCP1 CDHR5 SLC12A8 AGR3 TUBAL3 ESRP1 LGALS4 CDX2 DDC MFSD6L GLB1L2 SLC44A4 FUT3 MYH14 FAM110C PRELID2 EPHA1 HEPACAM2 MAP7 PAK6 NAT2 USH1C
Column: 41467_2021_24470_MOESM6_ESM.xlsx-C7-Unnamed_1
Caption: Data 3

Genes (34): GPR39 PROM1 BAIAP2L1 MRAP2 KRT15 OVOL2 DSP SPDEF PDE11A BCL2L14 CAPN8 PDZK1IP1 CHGA NGEF ATP2C2 ADTRP PGCKA1 NKX2-2 TNNI1 ST14 TMEM171 RNF43 ATOH1 OCLN RAB17 OVOL1 GUCY2C BSPRY PIGR COL17A1 FCAMR FAAH2 C2orf72 CDH17
Column: 41467_2021_24470_MOESM6_ESM.xlsx-C7-Unnamed_2
Caption: Data 3

Genes (33): WNK2 SACK1H FOXA1 HES6 CDH1 KIF12 KRT8 UGT1A10 GGT6 CDS1 KLF5 RNF186 RCOR2 EPHA10 ARHGEF16 FUT2 TJP3 EPCAM CLDN4 CYP2S1 ARHGEF38 ATP1B1 BARX2 SOWAHB TNFRSF11A SGPP2 PLEKHG6 TMEM184A C1orf116 PRSS8 BCL2L15 LRRC26 SLC37A1
Column: 41467_2021_24470_MOESM6_ESM.xlsx-C7-Unnamed_3
Caption: Data 3

Genes (30): AP1M2 TMEM45B SCNN1A EDN3 ARHGEF35 DSG2 ERN2 TFF3 MYO5B GRB7 GPA33 INAVA SLC17A4 PHGR1 SFN TRIM10 ANXA13 GRHL2 FOXA2 GPX2 MLPH TMC5 LRATD1 LAD1 ADH6 LIPH PLEKHH1 GMDS A1CF RNF128
Column: 41467_2021_24470_MOESM6_ESM.xlsx-C7-Unnamed_4
Caption: Data 3

Genes (34): SLC44A3 EVPL MLXIPL BIK ABCC6 EPHB3 LYPD6 FCGBP EHF WNK4 GJB1 PERP MISP CYP2J2 MUC2 PRR15L SACK1F CLDN7 TRIM15 MUC13 TMEM253 CCNI2 TMPRSS4 PPP1R1B CKMT1B HOXB9 CDCA7 FOXA3 KCNE3 POF1B SPACA4 CBLC SPINK1 BCO1
Column: 41467_2021_24470_MOESM6_ESM.xlsx-C7-Unnamed_5
Caption: Data 3

Genes (35): SPINT2 B3GNT3 BICDL2 XDH PLCH1 WWC1 CYP3A5 MOGAT2 R3HDML TMEM106C ACOT11 PLPP2 TINAG SH3RF2 CLDN3 ARL14 CKMT1A VIL1 CLRN3 AGR2 GJB2 AKR1B10 CAPN9 IRF6 YBX2 AMN ERBB3 PLEKHA6 SDR42E1 RFX6 CTSV SACK1B CAMSAP3 NRTN NSUN7
Column: 41467_2021_24470_MOESM6_ESM.xlsx-C7-Unnamed_6
Caption: Data 3

Genes (30): BAIAP2L2 PTPRH RBBP8NL CHMP4C MYB SHROOM3 ERICH5 PLEK2 EPHB2 RHPN2 ACY3 ZG16B AKR7A3 MYO1A ACE2 POU2F3 PRSS3 GOLT1A DSC2 HNF4A DEGS2 MEP1A TSPAN8 TMEM61 KBTBD11 IL22RA1 GALNT8 HHLA2 SACK1E MYCL
Column: 41467_2021_24470_MOESM6_ESM.xlsx-C7-Unnamed_7
Caption: Data 3

Genes (29): CHDH EPN3 KDF1 MST1R EFNA2 PKP3 PRR15 ENTPD8 GPR35 MANEAL LRRC31 GSTO2 ELAPOR1 CCL15 BRI3BP SOWAHA KRT18 C3orf52 FABP2 AGMAT AZGP1 EPS8L3 GLOD5 KCNK10 HNF1B CGN KRTCAP3 SLC5A1 FERMT1
Column: 41467_2021_24470_MOESM6_ESM.xlsx-C7-Unnamed_8
Caption: Data 3

Genes (33): IYD S100A14 AKR1C3 MB GP2 CXADR TMT1B NHERF4 PAX4 MNX1 RAB11FIP4 PKP2 C1orf210 SMIM24 ANKS4B PLA2G4F CYP2B6 CENPV TMEM139 SOX9 KRT19 PCSK6 ST6GALNAC1 DNAJC22 RAB25 KCNK1 MYRF TMPRSS2 C9orf152 PRSS16 ASCL2 THNSL1 KCNQ1
Column: 41467_2021_24470_MOESM6_ESM.xlsx-C7-Unnamed_9
Caption: Data 3

Genes (11): HLA-E C1orf54 PLA2G4C PACC1 TRMT112 FPR1 SHFL SIGLEC16 LAMP5 IL17B RELL1
Column: 41467_2021_24470_MOESM6_ESM.xlsx-C8-List_of_genes_in_cluster_8
Caption: Data 3

Genes (7): ATAD3C VENTX CLEC2B LOC728392 IFI6 SYTL3 KCNK17
Column: 41467_2021_24470_MOESM6_ESM.xlsx-C8-Unnamed_1
Caption: Data 3

Genes (10): HOXB2 MAD2L2 ISL2 PKIG VKORC1 NRSN2 INKA1 LILRB2 PANX2 CLEC11A
Column: 41467_2021_24470_MOESM6_ESM.xlsx-C8-Unnamed_2
Caption: Data 3

Genes (9): ARL3 C2 ST3GAL6 IRF9 GNA15 GRINA ZNF677 TSNAXIP1 SERPINA3
Column: 41467_2021_24470_MOESM6_ESM.xlsx-C8-Unnamed_3
Caption: Data 3

Genes (9): RGCC GABRE FAM229B ST3GAL3 TCTN1 MYL6B REC8 PSMB9 TMEM119
Column: 41467_2021_24470_MOESM6_ESM.xlsx-C8-Unnamed_4
Caption: Data 3

Genes (10): IFITM1 DOK2 VSIR IL10 ARLN YPEL3 ISG15 CHST7 CCDC28B NINJ1
Column: 41467_2021_24470_MOESM6_ESM.xlsx-C8-Unnamed_5
Caption: Data 3

Genes (10): NPHP1 SDC3 FZD2 BCL2A1 NCF4 PLAAT4 MC1R SAT1 CAMK1 CHRNE
Column: 41467_2021_24470_MOESM6_ESM.xlsx-C8-Unnamed_6
Caption: Data 3

Genes (10): GZMM PHYHD1 TSC22D3 CSF2RA C19orf38 WDR54 RNF122 MPP1 LY96 LRRC71
Column: 41467_2021_24470_MOESM6_ESM.xlsx-C8-Unnamed_7
Caption: Data 3

Genes (9): CERS5 VMO1 FBXO44 CSTA GPR183 ANKRD13D DEMA1 ATP6V1F P2RY6
Column: 41467_2021_24470_MOESM6_ESM.xlsx-C8-Unnamed_8
Caption: Data 3

Genes (10): TNK2 SLC2A3 RNF175 ARHGAP22 NKG7 NQO2 HSPBAP1 RBP7 NNMT RAB24
Column: 41467_2021_24470_MOESM6_ESM.xlsx-C8-Unnamed_9
Caption: Data 3

Genes (6): CPVL STAB1 CTSB MS4A6A CSF1R GGTA1
Column: 41467_2021_24470_MOESM6_ESM.xlsx-C9-List_of_genes_in_cluster_9
Caption: Data 3

Genes (6): MS4A7 SLC7A7 KCNK13 CD68 SIGLEC9 C1QC
Column: 41467_2021_24470_MOESM6_ESM.xlsx-C9-Unnamed_1
Caption: Data 3

Genes (5): C1QA ACP5 TIPE2 AOAH VSIG4
Column: 41467_2021_24470_MOESM6_ESM.xlsx-C9-Unnamed_2
Caption: Data 3

Genes (6): MS4A4A FCER1G P2RY13 CARD9 CD300A RENBP
Column: 41467_2021_24470_MOESM6_ESM.xlsx-C9-Unnamed_3
Caption: Data 3

Genes (6): FCGR2B MPEG1 TBXAS1 ADORA3 CD209 TMEM86A
Column: 41467_2021_24470_MOESM6_ESM.xlsx-C9-Unnamed_4
Caption: Data 3

Genes (6): CD33 CD300LF ADAP2 LIPA SLAMF8 LRRC25
Column: 41467_2021_24470_MOESM6_ESM.xlsx-C9-Unnamed_5
Caption: Data 3

Genes (6): EMILIN2 CLEC10A MRC1 CMKLR1 FOLR2 ARRB2
Column: 41467_2021_24470_MOESM6_ESM.xlsx-C9-Unnamed_6
Caption: Data 3

Genes (5): NFAM1 AIF1 SIGLEC1 CD163 HCK
Column: 41467_2021_24470_MOESM6_ESM.xlsx-C9-Unnamed_7
Caption: Data 3

Genes (5): SIGLEC7 LST1 LILRB5 TYROBP RNASE6
Column: 41467_2021_24470_MOESM6_ESM.xlsx-C9-Unnamed_8
Caption: Data 3

Genes (5): ASGR2 C1QB FCGR2A RGS10 C3AR1
Column: 41467_2021_24470_MOESM6_ESM.xlsx-C9-Unnamed_9
Caption: Data 3

Genes (10): IL12A HIF1A CDH1 CXCL10 IL17A CCDC88A CLDN2 HMOX1 ELMO1 F11R
Column: 41467_2021_Article_24470.nxml--1A_Epithelial_Mesenchymal_Transition_EMT_Continuum
Caption: A Computational workflow for identification of PRKAB**1**  Genes that share a strong Boolean implication relationship with PRKAB1 on the major continuum paths in IBD (related to Fig. 3C, D)SIRT1SIRT6SMAD7SNAI1SNAI2SPHK1TLR2TLR4VIM

Genes (9): ITGA4 JAK1 IL23A ITGB7 IL6 MADCAM1 IL17B NOD2 ITGB1
Column: 41467_2021_Article_24470.nxml--Unnamed_1

Genes (10): OCLN PRKCQ PML PPARGC1A S1PR1 RIPK2 PARD3 S1PR5 PPARG PRKAB1
Column: 41467_2021_Article_24470.nxml--Unnamed_2

Genes (9): VIM SNAI2 SIRT1 SIRT6 TLR4 SNAI1 TLR2 SMAD7 SPHK1
Column: 41467_2021_Article_24470.nxml--Unnamed_3

Paper: PMC8275683 (part 5 of 5)
